Paper: PMC8718791
Gene lists read by software from the paper's tables and supplementary files (Rummagene). Names were converted to human gene symbols, whatever the organism studied; row order is not kept.

Column: Table2.XLS-Sheet1-id; Table1.XLS-Sheet1-Gene
Caption: Click here for additional data file
Genes (28): ITM2C, PHKA1, GLUL, JAK1, CREB5, GRAMD1C, DYNLT1, NFKBIE, LAMP3, RGS20, PLXNB1, KDM4B, COPS6, SHMT2, STX7, PNN, MKRN1, CHI3L1, ARHGEF3, HLA-DOB, GSAP, MOB3B, EIF4EBP1, SH2D2A, SKP1, GBP1, DST, RPL27A
